Gene lists read by software from the paper's tables and supplementary files (Rummagene). Names were converted to human gene symbols, whatever the organism studied; row order is not kept.

Genes (14): COL4A5, SIK3, APBB2, NFATC2, ATXN1, ANKS1B, ZBTB16, DLG1, NDRG1, TRIM2, TPD52, COBL, CELF2, FOS
Column: 41467_2026_72258_MOESM24_ESM.xlsx-2d-DTU_DEG_NT

Genes (83): SRPK2, WIPF2, DOP1A, GPM6B, CHN1, BIRC6, DLGAP1, ZNF608, PHC2, SLC1A3, CADM2, CDC42BPA, SPIRE1, TM9SF4, ITSN1, KCNIP4, KCNH7, PTBP2, DPYSL2, ABI2, TRIM9, NCAM1, DST, ATXN2, NUDCD3, GRIA2, KHDRBS3, RBM6, PAXBP1, PKM, TSPAN7, MLLT10, APP, TCF4, PPP2R2B, ARAP2, ARNT2, ADAMTSL4, CADPS, KMT2E, APBA2, CDC14B, EXOC4, TIA1, NR3C1, LARP1, MACF1, ADGRL3, SNRNP70, MAGI2, DDX17, PSD3, SYBU, SEMA6A, HNRNPC, SYNE1, NSD1, PDE4B, KCNQ2, SPIN1, RPRD1A, NELL2, CACNA1A, ROMO1, PPP6R3, NTRK2, ELAVL3, ZNF138, NTM, PTK2, PLCB1, UBE3A, ENC1, SEPTIN7, FXYD6, USP16, LYPLAL1, ARID1B, PLEKHA5, NRXN1, TNRC6A, NRDC, NKTR
Column: 41467_2026_72258_MOESM24_ESM.xlsx-2d-non_DEG_NT

Genes (32): NUDCD3, PKM, SNRNP70, CHN1, WIPF2, TNRC6A, ADGRL3, SLC1A3, EXOC4, CADPS, TCF4, ARNT2, FXYD6, PLCB1, TSPAN7, SYBU, DST, MAGI2, DLGAP1, PAXBP1, NELL2, SEMA6A, APBA2, MACF1, ZNF608, PSD3, TRIM9, PDE4B, ABI2, NRXN1, ROMO1, KCNQ2
Column: 41467_2026_72258_MOESM24_ESM.xlsx-2d-DTU_DEG_T

Genes (65): ARAP2, PLEKHA5, KHDRBS3, NCAM1, ATXN2, GRIA2, KMT2E, LYPLAL1, ZBTB16, APP, ARID1B, APBB2, ANKS1B, TIA1, NFATC2, SPIRE1, NKTR, ADAMTSL4, BIRC6, RPRD1A, DOP1A, NSD1, TPD52, NDRG1, CDC14B, PHC2, ELAVL3, MLLT10, LARP1, NTRK2, DDX17, CACNA1A, GPM6B, CDC42BPA, NTM, NR3C1, SPIN1, PTK2, HNRNPC, KCNH7, USP16, ATXN1, UBE3A, FOS, RBM6, DLG1, DPYSL2, ENC1, ZNF138, CELF2, SEPTIN7, SYNE1, SIK3, PPP6R3, COL4A5, SRPK2, ITSN1, PPP2R2B, PTBP2, CADM2, TRIM2, TM9SF4, COBL, KCNIP4, NRDC
Column: 41467_2026_72258_MOESM24_ESM.xlsx-2d-non_DEG_T

Genes (43): ROBO2, MAPT, MTSS2, ZHX3, SMOC1, NCAM1, FAM13C, TSC22D1, CADM2, LDLRAD4, LRIG1, SCLT1, CPEB4, SPATA6, DDX17, GATM, ACAP3, GPM6A, KCND2, ADGRB3, NRXN1, GFAP, PTPRD, MYO10, MSI2, MEIS1, PAPLN, PLEKHA5, SEZ6L, LRRN1, SLC27A1, CSRNP3, BCAN, LUZP2, CTNND2, CDH20, SESN3, MPPED2, NTRK2, ASB3, RHOJ, ST8SIA1, ARAP2
Column: 41467_2026_72258_MOESM24_ESM.xlsx-2g-DTU_DEG_AC-like

Genes (153): DDX5, DYNC1I2, MARCHF7, TEFM, JMJD1C, TCF4, STK3, SRP54, ARSJ, ELAVL3, MACF1, NCOA1, RBM4, DLGAP1, NAP1L1, YWHAQ, PCDHGA2, ATP1B1, MPDZ, PHF14, MAP3K1, PDE4B, GLG1, KMT2E, ARID1B, GRIA2, HBP1, GRIA3, RFX3, UBE2H, AGAP1, PCDHGC3, ACAP2, PCDHB2, PAMR1, ATF7IP, PDLIM5, LPP, TBL1XR1, NRCAM, ZNF254, CSTPP1, MAP2, CHD9, AP3B1, DTNA, PEAK1, CTNND1, ASPH, MSRA, ETV1, PPFIA2, DST, NFIB, BPTF, STAU2, CAMK2D, SEPTIN11, CHL1, UHRF1, ZBTB16, BEST3, MAPK10, PSMA3, OSBPL3, MAP4, ZC3H11A, TNC, CTNNB1, DYRK1A, TRIO, ADGRL3, DNAJB14, RNF180, FYN, UCHL5, GLCCI1, YAF2, SON, VCAN, GOSR1, ZNF827, PTPRZ1, SORBS1, SIN3B, MAP4K3, FCHSD2, REV3L, LAMA5, SS18, SAFB, CDK14, MEIS2, MAGI2, EXOC4, SOX5, QKI, BAALC, LDLRAD3, HNRNPA2B1, CDH11, ARHGAP21, LCORL, POGZ, CHD2, SPIN1, CDK6, RASA1, CLU, SRPK2, PKM, ANXA1, CERS5, RTN4, ZEB2, IGF2BP3, GTF2I, MEF2A, YTHDF3, VPS37B, SERPINB6, CPSF6, CLIP1, CNOT2, NUDCD3, ZBTB20, PRKCA, ANKRD10, HMBOX1, SEMA5A, GALNT11, FHIT, ZEB1, PDE8A, PSAP, MCL1, MCC, BCL6, ZRANB2, BTBD3, FAM135A, DISC1, TUT4, FKBP5, SLC25A37, YTHDF2, LSAMP, HIF1A, TSPAN7, PAXBP1, ID2, CPM, GAB1
Column: 41467_2026_72258_MOESM24_ESM.xlsx-2g-non_DEG_AC-like

Genes (31): MCL1, HNRNPC, BCAT1, APP, OSBPL3, ANXA1, RND3, PSAP, CHL1, TNC, CORO1C, HMBOX1, ARSJ, RTN4, MAP1B, SRP54, NUDCD3, CAMK2D, CTNNB1, CDH11, MEF2A, SLC25A37, RPS6KA3, CXADR, CLU, HIF1A, BCL6, CLIP1, PKM, UBE2H, ROMO1
Column: 41467_2026_72258_MOESM24_ESM.xlsx-2g-DTU_DEG_MES-like

Genes (105): MACF1, YTHDF2, DDX5, RHOJ, TUT4, MAP4K3, STK3, SORBS1, PAMR1, PCDHB2, EPS8, CSMD2, VPS37B, SMURF2, PPP4R1, RNF180, PPFIA2, YTHDF3, SMCHD1, SPIN1, MAPK10, FKBP5, SEPTIN11, FXR1, ZHX3, DST, CHD2, OSBPL8, NCOA1, PCDHGA2, ID2, TCF4, ACAP2, MARCHF7, DYNC1I2, NR3C1, TRIO, MAP4K4, PDE4B, PDE8A, MAP4, SESN3, YWHAQ, SERPINB6, ATF7IP, GOSR1, ERC1, DLGAP5, HNRNPA2B1, POGZ, DTNA, CPEB4, SIN3B, RBM6, PTPRZ1, NTRK2, ZBTB16, ARHGAP21, GATM, ARAP2, GALNT11, LRIG1, ATP1B1, ASPH, PRKCA, RFX3, QKI, MCC, PAXBP1, ZC3H11A, KLHDC8A, FYN, LPP, AP3B1, DDX17, FAM135A, DYRK1A, LYPLAL1, NEK6, GAB1, ANKRD10, SON, GTF2I, HBP1, CCNI, CTNND1, ZNF91, UCHL5, ZRANB2, PAPLN, THOC1, NRCAM, DNAJB14, EML6, PSMA3, LAMA5, AGAP1, CNOT2, CERS5, ZBTB20, MEIS2, GFAP, KMT2E, SLC27A1, EXOC4
Column: 41467_2026_72258_MOESM24_ESM.xlsx-2g-non_DEG_MES-like

Genes (53): GRIA3, ELAVL3, GRIA2, IGF2BP3, FCHSD2, EPS8, CDK6, TSPAN7, DISC1, SMOC1, OSBPL8, NFIB, PEAK1, NCAM1, SEZ6L, NRXN1, DLGAP1, GLCCI1, CSRNP3, LDLRAD3, MPPED2, CXADR, CSMD2, BCAN, PDE4B, ETV1, DLGAP5, TEFM, ADGRL3, ZEB1, MYO10, MAP3K1, MAP2, BEST3, LCORL, BCAT1, CPM, ZEB2, LUZP2, SCLT1, VCAN, LRRN1, CDH20, CADM2, FAM13C, SEMA5A, PTPRD, CORO1C, MSRA, FHIT, KCND2, ATF7IP, UHRF1
Column: 41467_2026_72258_MOESM24_ESM.xlsx-2g-DTU_DEG_OPC-like

Genes (79): BTBD3, CCNI, MAP4K4, CPSF6, FYN, TCF4, PCDHGC3, RNF180, ROMO1, THOC1, SMURF2, MEIS1, NAP1L1, CNOT2, LYPLAL1, ST8SIA1, MSI2, RBM4, ZNF254, GLG1, NR3C1, PPP4R1, CDH11, MAP1B, BAALC, ZNF827, SS18, APP, QKI, ARID1B, MPDZ, SOX5, LDLRAD4, BPTF, EML6, GPM6A, FXR1, STAU2, ERC1, RASA1, DST, CSTPP1, SMCHD1, ASB3, PLEKHA5, SPATA6, PTPRZ1, ADGRB3, ZBTB20, CTNND2, MAPT, TSC22D1, MAPK10, LPP, ZNF91, REV3L, HNRNPA2B1, PHF14, ROBO2, EXOC4, SRPK2, RPS6KA3, MTSS2, NEK6, CHD9, TRIO, HNRNPC, SAFB, TUT4, TBL1XR1, LSAMP, MAGI2, PDLIM5, RBM6, JMJD1C, YAF2, GTF2I, SEPTIN11, CDK14
Column: 41467_2026_72258_MOESM24_ESM.xlsx-2g-non_DEG_OPC-like

Paper: PMC13315931
